Paper: PMC9822106 (part 102 of 178)
Source: Rummagene, which extracts columns of genes from supplementary tables. Genes are given as human symbols even where the study used another organism, and not in the table's order.

Column: pcbi.1010761.s009.xlsx-Epi_GEMs-V3462
Genes (49): ESF1, GCC1, STXBP3, FAM91A1, FRYL, HIP1R, PHF8, PPP6R1, FDXACB1, ESCO1, ABCC1, SH2B1, SH2D3A, FHOD1, VEZF1, THY1, ESAM, KIF21B, USP25, DSE, DIDO1, S100A12, PPIC, MTM1, ZNF563, WDR27, FOLR3, ZNF879, RABGEF1, EPS15L1, ETS2, ZBTB44, FBXO33, SEMA4F, PLB1, RAMP2, RNF135, TSLIG3B, PDE9A, PDE2A, ASAP1, ABRAXAS1, BLTP3A, MIGA2, HPS1, SLN, MAPKAPK2, ZNG1E, TTL

Column: pcbi.1010761.s009.xlsx-Epi_GEMs-V3463
Genes (46): ZNF319, SLC43A2, ABHD13, ARHGEF9, IFIT3, NBPF3, RARRES2, IRF5, APP, ZNF420, DEFB4A, BLTP2, LACTB, TRPS1, JMY, CLSTN3, HERC1, ZKSCAN3, KBTBD2, COL7A1, TRIM13, RLF, HERC4, FCHSD2, DPP8, EXOG, GPX2, CREBZF, LPAR6, CA9, CRISPLD2, THRA, GMEB2, UNKL, MEX3C, PAXIP1, LRG1, CLCN5, FBXL20, CIPC, TLR4, CEP250, ENPP4, SFRP2, TRMO, CENPC

Column: pcbi.1010761.s009.xlsx-Epi_GEMs-V3464
Genes (41): YTHDF1, RYBP, GTF2H2, MMRN1, EXOSC6, CTSD, DCTN4, C1QB, ABCA5, PATZ1, CERT1, SEPSECS, AP3M2, TNF, SMIM43, FAM53C, CHERP, WHRN, USP28, USF1, COL6A1, FRAT1, GPM6B, CXCL3, CCDC18, ZDHHC2, KLHL26, BANK1, SDR39U1, PILRA, SPON2, MBOAT7, GNG4, TOP2A, FOXJ2, PODXL, OSCAR, DRC8, OGFRL1, BEX4, ADTRP

Column: pcbi.1010761.s009.xlsx-Epi_GEMs-V3465
Genes (43): ZNF569, HIP1R, TUBD1, CYB5R1, GPANK1, MMGT1, ZBED6, SLCO3A1, EEF1G, TRPS1, SERPINE2, ZNF540, TTC13, FCHSD1, INTS6L, RNF214, VCAM1, WDR48, SNX22, YY1AP1, PPIP5K2, IL1B, NPIPB15, NR2C2, SOCS1, ZDHHC21, CIART, LSM14B, XPO6, LRG1, CEP295, OCLN, SARM1, UBLCP1, RAB20, SFI1, ZNF37A, PAGE2, SCO2, LCORL, NPIPB5, TBCD, PRDM8

Column: pcbi.1010761.s009.xlsx-Epi_GEMs-V3466
Genes (40): TUBE1, CIART, CEACAM1, MPEG1, KRIT1, PLOD2, MRNIP, HGSNAT, LRRC2, CHST2, TBCD, BST1, TBC1D31, SPRR1B, PRF1, FAM219B, LPCAT1, GAPDH, ATP10D, CLN8, ABCC1, RSAD1, ADA2, TECPR1, KRT80, DDX10, CDKN3, C15orf40, TRMT2B, ZNF518A, SERAC1, MT1M, IL6, ABCB7, ARFGEF1, ZNF516, KBTBD11, NBPF14, CNST, FABP3

Column: pcbi.1010761.s009.xlsx-Epi_GEMs-V3467
Genes (47): ITIH5, EDRF1, C10orf95, CLASP2, DOP1A, FAP, PLCB2, KMT2B, MSL2, SYNPO2, PGAP3, CHST2, C1orf21, FURIN, TUBB6, TRIM11, UPP1, PTPRN2, PRR14L, LAMA4, PPOX, SERPINB8, SLC35E1, SLC31A2, DNAJA4, ANKH, NFKBID, CWC25, ICE2, PDGFRL, CNST, ITGA10, KLK11, ERO1A, ZDHHC7, PREPL, NOL4L, HSF4, SMAGP, ESAM, PIEZO1, NDE1, STX1A, NEU3, IL17RA, NEIL2, ENO2

Column: pcbi.1010761.s009.xlsx-Epi_GEMs-V3468
Genes (45): SETD7, SPOPL, RNF4, BANK1, KCNK5, ZSCAN9, MTMR4, RP2, PHF7, SECTM1, PAPPA, JMJD6, ARL5B, RNASE6, TNFRSF11B, HSPB1, C2orf42, UACA, SLC60A2, RPS3, CMC1, CREB3L2, C16orf54, MALL, INAFM2, FZD10, RUNX2, KLK11, IFIT3, ZNF227, LPGAT1, AKT3, ZNF668, TMEM65, TUBB, UPF3B, NEK4, BLOC1S3, SH2D3C, PRDM8, MCOLN1, CCNK, KLHL28, SLC25A24, AP3M2

Column: pcbi.1010761.s009.xlsx-Epi_GEMs-V3469
Genes (43): EXOC2, DENND4A, ZNF845, CTSV, DNAJB4, MTMR1, RUNX2, SIPA1L3, VPS18, ZNF10, RCOR3, SOX9, STK11, POMT1, PPIP5K2, LRRC8B, TPCN1, UACA, TNPO3, P4HTM, LZTR1, SIRPG, NUDCD3, CD27, AZI2, ACTL8, B4GALT5, PITPNC1, TGFBR3L, ACADSB, MAN1A1, ADHFE1, AKAP12, DIABLO, ZFC3H1, STAT2, NCAM1, CD300LB, AXL, SWSAP1, ACTR3B, CEMIP, CENPT

Column: pcbi.1010761.s009.xlsx-Epi_GEMs-V3470
Genes (45): TTLL3, METRNL, RASD1, THUMPD1, NUP98, TXNDC11, ZBTB33, ZSWIM1, CYP3A5, ARMC2, IER5L, EID2B, PLCG2, PCNX2, PID1, VAMP4, MARK2, DRC8, ZNF764, NUDT19, VAMP1, CERT1, VHL, H1-3, NCKAP5L, ZNF74, BLNK, TOPORS, KIAA0232, LLGL2, ZNF862, ZNF512, DIPK2A, TTC21B, IFRD1, SPG11, BCAM, KAT7, ANKRD44, PLPP3, ZNF559, SLC25A24, ZNF280C, METTL16, RHOU

Column: pcbi.1010761.s009.xlsx-Epi_GEMs-V3471
Genes (44): TOP3B, S100A16, SETD2, KMT5B, TRIM59, FBLN1, NOCT, KIAA0930, ZFC3H1, UNKL, C2orf42, TNNC1, INHBA, KDM4C, ABAT, PABIR2, ATXN7L1, ATP6V1A, HYCC1, MAFF, P4HTM, KIAA1958, DAPK1, NBPF9, LIMD1, FAR2, ZNF248, MSRB1, COL4A2, IRF5, PPP6R3, NUP50, FBN2, DMAC2L, ZNF354B, DEGS2, PRRT2, TMEM80, BCOR, AKAP8L, ZSWIM4, POC1B, MEMO1, HS3ST1

Column: pcbi.1010761.s009.xlsx-Epi_GEMs-V3472
Genes (41): KDM5D, USP21, EXOC3, COP1, BANP, RDH10, NF1, SPIN2B, WDR7, RAB2B, EXTL3, SPAST, TRIM13, ZNF382, ZNF592, KAT8, THBS1, RNASEL, ASGR1, IL6, WDR82, PI4KA, TRMT13, GZMM, ALKBH6, LCAT, TRIQK, ATM, UCHL1, IL3RA, ZBTB33, ADGRL4, ZDHHC18, APOL1, EPHB6, SP140, PIGM, ZNF284, TUBE1, CDK12, SLC35E2B

Column: pcbi.1010761.s009.xlsx-Epi_GEMs-V3473
Genes (43): NXF1, GNG4, TMEM41B, RRAD, ARHGAP12, PITPNC1, WWTR1, TATDN2, SCYL3, DCAF1, TYW1B, ZNF329, RIPK2, ZNF586, ABCB10, RIF1, IFITM1, STK39, NAP1L5, PODXL, ZNF222, ZC3H10, ALG6, DDX60L, EGFL6, GPR146, PDE3B, SLC11A1, PANK3, MSC, TBX1, ZNF668, TBK1, CLDN3, DTX3L, DRC12, C1orf162, STX12, TCF7L2, NMT2, ZNF692, RNF130, S100A16

Column: pcbi.1010761.s009.xlsx-Epi_GEMs-V3474
Genes (43): SOCS7, XCL1, SERPINB13, GCNT1, GABPB2, XPC, PHTF2, CNOT6, CBFA2T2, PYROXD1, COCH, APOM, DMXL2, ZNF274, PPIP5K2, TCP11L2, IKZF5, VILL, DIPK2A, BCL2L11, VHL, HBA1, SLC25A35, HERC4, KLF11, H2AC6, PREX1, SWAP70, FTH1, VCAN, TVP23C, MTHFSD, PELI2, JMJD6, SMNDC1, ACP6, SYS1, SNN, TMTC2, KLHL9, CCND2, BLTP3A, TOPORS

Column: pcbi.1010761.s009.xlsx-Epi_GEMs-V3475
Genes (45): ANKZF1, ZMYM3, HYCC2, MRE11, TUBB6, GSTA1, SUMO4, PFN2, FST, STRIP1, DPYSL2, RBM14, USP33, CEP128, WFDC1, DOCK9, SDR39U1, DHX58, ZCCHC24, PARD6A, NOTCH2, RAB24, ARMC7, C17orf67, AGGF1, ZNF25, ARSD, TANGO6, RGS2, HLX, SLC25A20, RASGEF1B, SYTL2, ASB8, CAMKK2, APOL3, KLF10, METTL3, P2RY11, SH2D3C, OTUD1, XRN1, CLEC7A, KIAA0825, ATP6V1A

Column: pcbi.1010761.s009.xlsx-Epi_GEMs-V3476
Genes (42): NRP2, ZDHHC18, GNG7, LYG2, UFL1, N4BP2, VRK3, ZNF880, TOPORS, KIAA1143, PTGER4, DNAAF2, TM4SF18, CD8B, ZNF783, SLC20A1, PROCA1, C1orf56, ABCC10, CACNA2D4, CBFA2T2, PLEKHA1, PLBD1, CLASP1, UBE4B, LMOD3, CD14, ARHGAP26, CEMIP, CDKN3, FAM53B, ACSM3, ACAT1, MICAL2, SLCO2A1, ZBTB37, PDGFB, RGP1, FBP1, NCOA3, RNASEL, CSAD

Column: pcbi.1010761.s009.xlsx-Epi_GEMs-V3477
Genes (43): ATMIN, RSAD2, TBXAS1, GALNT10, MIEF1, MALL, ZBTB26, EAF1, NHSL2, RIC8B, MFGE8, CABLES2, FBXO38, ATP2B4, HDAC4, FSCN1, HOOK3, USP32, PAXBP1, SYNE2, MT1E, FAAP100, SAMTOR, RASA3, CLN8, STK38, PNPLA8, CAPN3, VPS13C, PLK2, KMT2D, H4C16, LMBRD2, TTC13, LIPH, SPIN2B, AVL9, ADGRF1, HEATR5B, NBN, NR3C1, MMP14, BLOC1S6

Column: pcbi.1010761.s009.xlsx-Epi_GEMs-V3478
Genes (40): RGPD5, ANKFY1, SLAIN1, SLC2A4RG, RORA, TMEM86B, ZNF551, RPL7, RBM43, INO80B, P2RY14, BRCC3, PHLPP2, MYO7A, UBR4, LGALS9B, ZC3H6, SMARCA2, GBP1, CTSV, GNB4, SGSM1, TAOK2, CHCHD6, RUNX2, SEMA3C, ALDH1A1, CD163, RBM12, ZNF417, BKGD, IRAK2, RFX5, MLLT6, GSAP, ADAM28, TMEM181, CCDC80, H1-0, SETDB2

Column: pcbi.1010761.s009.xlsx-Epi_GEMs-V3479
Genes (43): METTL8, THRA, PI4KA, SAMD1, LAMP3, ECHDC2, JHY, PDGFRB, ETV7, AREG, RHOQ, ZNF569, C6orf136, NSMAF, H4C16, MT1F, POMT1, ZNG1B, ANKAR, ITFG2, PHAF1, CAV1, RUNDC1, H2BC5, OTUD7B, PDZD4, NDST2, ZNF652, MAP3K14, TM4SF1, CHCHD6, SLC10A7, INAFM1, CPE, RP9, CYYR1, ZFAT, ALS2, METTL18, TAB3, RECQL, TCF20, GAB2

Column: pcbi.1010761.s009.xlsx-Epi_GEMs-V3480
Genes (45): WASHC1, IRF5, TRUB1, CRIM1, VCPIP1, PPP1R9B, RAB8B, SLC35E2B, STAM2, RELT, DOP1A, FEM1A, MZB1, SIRPA, APOBEC3G, CACNB1, KRI1, AGTPBP1, ZNF184, SLPI, HAGHL, XIAP, SFXN5, NBPF3, UIMC1, ZHX2, ATXN7L2, NOTCH1, GNL3L, OTUD5, POLK, KREMEN2, SNX14, DYRK2, TM4SF18, CREB3L2, ZNF773, MIDEAS, LGALS7B, CUL9, MCM3AP, OTUD3, IDO1, CDKAL1, TSLIG2

Column: pcbi.1010761.s009.xlsx-Epi_GEMs-V3481
Genes (46): POLI, TTBK2, MICAL2, LILRA5, ARIH2, CLK4, RNF170, KAT6B, N4BP1, CAPN12, ZMYND11, ASRGL1, NLRX1, JAK3, GGA2, AGR2, GCNT2, APOL3, FOXO1, NUP214, SFN, ZBTB11, EPS15L1, NR3C1, SLC45A3, FAM117A, AMY2B, CCDC142, BCL2L11, C1QTNF3, VNN2, ZHX3, TAOK2, BLOC1S6, SBNO2, TATDN2, FBF1, ALDH3A1, AGAP6, TLR2, SETDB1, CD83, CBX7, IL10RA, HDDC3, ZBTB38

Column: pcbi.1010761.s009.xlsx-Epi_GEMs-V3482
Genes (42): THAP2, RIPK3, NSF, H4C8, CCDC30, GATAD1, FAM184B, SPON2, ADGRG5, MR1, PTGR3, KMT5C, SERPINB5, BLM, NPC1, LMO2, FHIP2B, TMEM170A, EGFL6, DNAJC16, EFNA5, RRAGB, ANKS3, PHF7, TBC1D24, GARIN2, XYLT1, BORCS5, SAP30, IFRD1, FCGR2A, FEM1B, TCN2, TSC2, LLGL2, C1GALT1, ERMP1, PDS5A, ZSWIM4, VPS45, GGT5, EVI5

Column: pcbi.1010761.s009.xlsx-Epi_GEMs-V3483
Genes (48): ZNF284, GTF2H2C, TCFL5, PPP6R3, ST3GAL5, TMEM91, BCKDHA, CAPN15, ACP3, NOL12, SLC16A7, NBPF11, SUSD1, C2CD2L, MEF2C, ASRGL1, MRNIP, VHL, C3, GPCPD1, TNC, HERC1, TPK1, VILL, FOS, TBC1D19, SEC24C, RIN2, HELZ, ITGA4, OXNAD1, EVI5L, AGAP2, KRT6C, RNF24, POLG, WBP1, CLASP1, ATP8B4, RAD17, SH2D3C, ZNF830, PLBD1, JAK2, TIA1, SLC16A3, FAM184B, SMCR8

Column: pcbi.1010761.s009.xlsx-Epi_GEMs-V3484
Genes (40): CST1, LPIN2, EMSY, SLC39A9, TENT2, SYNPO, KBTBD2, APBB3, KIAA1143, VHL, SORL1, RBSN, KDM6A, CCNYL1, HACE1, ATXN3, BTN3A1, BCL9L, LY75, FADS3, UTY, IPMK, TCTN3, SEC24C, PCDH9, PROCA1, SFN, ZNF345, IL13RA1, CEP78, CA13, SNN, TMOD1, LSM14B, TFDP2, NTS, TRIM21, LZTR1, BNC2, ZNF761

Column: pcbi.1010761.s009.xlsx-Epi_GEMs-V3485
Genes (44): FUCA1, PPP1R9B, S100A2, TRIM21, ANKRD22, FBXO21, PLCB2, NAPEPLD, SUZ12, ZCCHC7, CPNE2, KBTBD3, AGGF1, ELAPOR1, PIGA, ATF1, IL10RA, WNT10A, QRICH1, ZNG1B, TNIP3, SHROOM4, HIRA, RAB27B, PRPF39, EME2, MCTP2, SEMA4F, USP36, CTHRC1, TRAF5, CADM1, KYAT1, PRRT3, C2CD4B, FGD3, ELF4, IL1B, TMEM41B, SC5D, ANKRD17, BLVRB, JAZF1, RAB4B

Column: pcbi.1010761.s009.xlsx-Epi_GEMs-V3486
Genes (45): CTSV, ANGPT2, CD68, CSTF2T, PDP2, GATAD1, MYL11, KLF16, CLDN4, ATP13A2, DENND6A, RBP7, PROK2, MINDY1, MTO1, FABP3, NLRP1, EGLN3, SLC10A7, BTN3A3, HPSE, LILRA5, TMEM143, RESF1, PBX3, FABP4, MAP1LC3B2, CAMK1D, RRAS2, LY75, SNX9, ELMOD3, MPZL2, ZXDA, TRIM46, CBLB, S100PBP, CAPN10, GIGYF1, MAP3K7, ANKS3, PPOX, YOD1, MICAL2, NTNG2

Column: pcbi.1010761.s009.xlsx-Epi_GEMs-V3487
Genes (43): ZSCAN12, CATSPER2, SESN2, HTRA3, CUL3, C21orf91, PARP10, GPANK1, PLTP, FAM91A1, MTERF1, CREB3L2, KAT8, TGFBI, NINL, FCSK, PHTF1, MTO1, SOS1, PLEKHN1, ZGLP1, CORO7, METTL22, NAA25, IL17RA, GRHL1, BBC3, C19orf33, ISG20L2, MDM2, SH2D2A, TRIM33, NAAA, CMTM4, STRN3, LRIG1, UBLCP1, RSAD2, KLF10, SLC43A1, MAP3K10, GAS1, BRWD3

Column: pcbi.1010761.s009.xlsx-Epi_GEMs-V3488
Genes (43): CSGALNACT2, PXK, ERN1, TMEM131, DENND2D, DIPK2A, TNFAIP6, PCNX4, CARF, SLC36A1, AVL9, ZSWIM6, GALNT2, ZNF383, BANK1, TP53I11, ZNF335, COP1, PCOLCE, PURA, ZNF282, CRTAM, YJU2B, USP20, SMC1A, TMOD1, ARHGAP12, QTMAN, ZBTB25, HEATR1, ATAD2, ATE1, TOB1, MT1G, DAB2, USP24, ZNF516, R3HCC1L, LYL1, SSBP2, RGS16, N4BP3, BRD3

Column: pcbi.1010761.s009.xlsx-Epi_GEMs-V3489
Genes (44): PRRC2A, ZNF548, CNOT4, C6orf136, DZIP3, CD36, H3C10, ZNF510, TRIOBP, ZZEF1, DBF4B, TAF1, GPR137B, QTMAN, VPS53, SGK3, TTC31, DYRK2, ARRDC4, SLC2A6, CCP110, MZF1, CDC42EP3, GK5, CENPC, SNN, LIPH, ARHGAP18, DUSP22, ZNF18, SLC36A1, CPT1A, ATXN7, SEMA6A, ALOX5AP, PARD6A, ITGB4, THAP6, RASSF7, YTHDF3, CABP4, GMEB1, CPNE7, SEC31B

Column: pcbi.1010761.s009.xlsx-Epi_GEMs-V3490
Genes (43): KLHL8, SERF1A, ZNF384, DHX34, AGFG2, ZNF800, FOXO1, CCDC14, EEF1G, ATG16L1, CREBBP, ECHDC2, PNP, SDCBP2, KIF13A, BAMBI, ZNG1E, ENO3, TMC5, NOP9, NAA25, S1PR2, RBM33, ETV1, TUT7, CCL2, P4HA1, PADI2, TMEM191C, ERO1B, TTC33, FBXO32, CYB561D2, GCLC, TTC21A, MAP3K5, PTPN9, KLHL21, SLC36A4, ZBTB22, MPHOSPH9, LPIN2, HMGCR

Column: pcbi.1010761.s009.xlsx-Epi_GEMs-V3491
Genes (42): VPS50, GADD45A, FAM3D, TRPM7, KHDC4, DUSP16, PCED1A, DNAJC10, HSPA2, COG8, ZFR, THAP2, APOL3, ALOX5, ADAT2, KIF2A, ARRDC3, IL6, PSTPIP2, STAT5B, PRSS22, SLC2A13, TRIB2, UBE2W, PPM1F, HEXIM1, FAM111A, CRTC2, STAT6, ARHGEF37, KMT5B, KLF11, RIPOR2, ZNF124, ZNF510, GAK, DBT, MICAL1, HYCC1, APOC1, FOXO1, ARB2A

Column: pcbi.1010761.s009.xlsx-Epi_GEMs-V3492
Genes (46): POC5, PRR5, SLC15A4, TAPT1, ZNF583, ATE1, ARHGAP12, STRIP1, STK11, RARRES2, TSC1, REM2, LZTR1, KLHL25, GALNT10, ARMH3, PDP1, PGAP6, SCN1B, SNN, RMDN2, DOCK9, SLC9A8, ZNF665, RBKS, STXBP2, PLXNB2, VRK3, GPRASP1, MRE11, CEMIP2, PYGO2, FIZ1, ATF7IP2, PAFAH2, CENPW, ACTA1, RAB11FIP4, DUSP16, MAFB, KCNG1, MXI1, NPRL2, C1orf162, INO80B, DNASE1

Column: pcbi.1010761.s009.xlsx-Epi_GEMs-V3493
Genes (45): SMCR8, NCOA2, USP4, SEL1L3, FCSK, GNS, DST, ARHGAP18, DCAF15, RNF38, STAT5A, CIITA, NUP153, DOP1A, NCOR2, CSGALNACT1, PITPNC1, HELQ, NSMAF, SLC16A13, PDGFRA, SYK, IER5, U2AF1L4, RAB11FIP2, ZNF550, TRIP12, UBASH3B, DNAAF2, TNRC18, TADA2B, RRAD, STXBP4, TRIM8, ATG14, VWA5A, ZBTB21, GCNT4, CHD1L, GPRC5A, ZNF264, RASA1, TMED8, PRKAA1, DEPDC5

Column: pcbi.1010761.s009.xlsx-Epi_GEMs-V3494
Genes (46): PATL1, LIG4, NRROS, CDK12, TOB1, GABARAPL1, C2orf76, DENND1A, PSCA, PIAS3, AKAP8, SUPT6H, EAF1, PBX3, IL32, KDM6B, DOP1A, ZNF222, TMEM131, KBTBD7, CSF2RB, NUP210, RMDN2, LY96, MYLK, CHST15, SERPINI1, ZNF25, BLTP3A, CSNK1G3, ZYG11B, CAPN3, HSDL1, SPIN4, FCHSD2, CXCL1, GPR132, TOP3B, CEP350, DHRS9, LGALS7B, STRN4, KCTD20, AKAP17A, KDM3A, HEATR1

Column: pcbi.1010761.s009.xlsx-Epi_GEMs-V3495
Genes (43): COMP, PDP1, ZNF296, KANSL3, AQR, HDIP1, PAXBP1, CLDN15, MAP3K3, SPATA13, ZNF680, DHFR2, STIM2, SMKR1, IGFBP3, ZNF770, VTI1A, MMS22L, DUOX2, SORD, DMXL1, CEP350, BACE2, SMG5, C1QA, VHL, R3HDM2, KLHL21, MVD, BLM, BCAS1, KLF4, ZNF316, FCF1, ID4, SOS2, SYNE1, FXYD3, JAKMIP1, RGS3, CPVL, PDZK1IP1, PACS1

Column: pcbi.1010761.s009.xlsx-Epi_GEMs-V3496
Genes (46): NCKAP5L, CD300LB, CMTR2, LMTK1, ZNF512, KIR3DL1, TMEM209, FADS3, PGAP1, PDP1, SUCO, NUP50, VAMP1, ZNF583, ZNF184, TSC22D2, MYL1, FOXO1, KIR2DL4, DGKQ, KIF13A, ARAP1, F8A1, BAMBI, TRIM21, ITM2C, IFITM1, ZNF75D, CEP250, STAG1, AXL, TMEM131L, LHPP, ERO1A, ZBTB14, KRT23, ASPM, RPGR, SLC35A1, ATE1, RBM48, GNB4, KCTD18, ALDH3A1, KRT75, RAB9A

Column: pcbi.1010761.s009.xlsx-Epi_GEMs-V3497
Genes (41): RBSN, CCDC91, ZNF684, ACTR3B, STEAP4, ATP11B, SC5D, GMFB, TRMT10B, SIK3, NRIP1, MAN1C1, IL6, STAM2, ZXDC, ZFC3H1, RESF1, OCLN, PCOLCE, SMIM14, APLN, RIT1, OTUD1, HILPDA, PIGA, TMEM154, MCM3AP, ZNF276, STX12, PMP22, PIKFYVE, NFKBIA, ALPL, PIP5K1B, KCTD13, BCO2, ZNF273, LRIG1, ORC4, PYGO2, TMEM33

Column: pcbi.1010761.s009.xlsx-Epi_GEMs-V3498
Genes (42): VHL, PXK, ARHGAP29, CDADC1, HS3ST1, WHRN, LAMC2, SLC6A6, SNAI3, MTMR3, OAF, SFXN3, TMEM260, MED15, GRIPAP1, CHI3L2, CALML3, HMGCR, RBP7, IER2, SAMD9, KIDINS220, CHM, ADM5, MFSD11, CD4, NPPC, RUFY2, MAP3K1, CCDC144A, CD96, KBTBD7, TAOK1, JAZF1, ACTG2, ZBTB32, ATOSA, RAD54L2, SULF1, STK26, ZNF708, MALT1

Column: pcbi.1010761.s009.xlsx-Epi_GEMs-V3499
Genes (40): MICU2, SETX, NCKAP5L, ZMAT1, CYB5R1, MMP14, ALDOC, RECQL, LPCAT1, ZNF845, GPAT4, AARSD1, ZNF329, COXFA4L3, CTDSPL2, HIP1, SAP25, ANKRD36B, PLAT, CTBP2, SPTLC2, MEMO1, TGM1, PIK3AP1, RESF1, WDTC1, PRDX1, TMEM176A, TAB3, DCLRE1C, POGK, VWA5A, ANKDD1A, ZNF75A, SLC26A11, SLX4, ZNF585A, CREB1, KLHL17, KIF13A

Column: pcbi.1010761.s009.xlsx-Epi_GEMs-V3500
Genes (41): SGMS1, RGS5, ZNF592, TRMT1, RBKS, TRAPPC11, ARHGAP1, IQCB1, PI4KB, ZNF700, FGFR1, AKNA, TIA1, AQP3, JSRP1, ZNF597, IFRD1, PRR5, CCL4, IDNK, MED13, TCOF1, H2AC20, TAF1, FHIP2B, POU5F2, MSI2, PPP1R15B, ACP6, TAF3, MTUS1, FKBP11, IL13RA2, MLYCD, FUOM, FBLN7, LTB, SERPINF1, NEFL, ITM2A, KRABD5

Column: pcbi.1010761.s009.xlsx-Epi_GEMs-V3501
Genes (44): SECISBP2L, SERINC5, DTNBP1, CTCF, H2BC15, CCDC186, LYRM9, C1orf56, NCK2, ZBTB20, GRHL1, RAB1B, LTBP4, LATS1, FAXDC2, STAT5B, GTPBP2, TRPM7, R3HDM2, ICOSLG, BTN2A1, CISH, NEK5, ZNF577, DSP, DNASE1L3, GMPR, RRAGD, GNS, DSE, TTLL3, APOBR, SOD2, RIPK3, PATZ1, STAG1, LY96, MAL2, ZBTB41, ZXDA, ABRAXAS1, LIG4, RC3H2, AZI2

Column: pcbi.1010761.s009.xlsx-Epi_GEMs-V3502
Genes (46): SWSAP1, INPP4B, TYW5, EPB41L3, SPOCK2, ZNF529, CXCR2, TNFSF4, VILL, POLR2J2, BTLA, MED16, TLE1, PIAS2, PRR14, SP140, STK38L, F3, AGO3, TRAFD1, AP5B1, TTPAL, ITPRIP, SDC4, LRRC37A2, TBC1D5, GAB1, NUAK2, LIG4, PDE4DIP, TRIM39, SF3A1, KCTD13, NAA40, AGMAT, HHAT, PCDH9, PMP22, PIP4P2, CNOT8, RBM33, S1PR3, PGAP6, CD163, ACSS1, CA9

Column: pcbi.1010761.s009.xlsx-Epi_GEMs-V3503
Genes (47): ZSWIM6, MTMR4, ZNF318, PHC1, KHDC4, ANO9, SQLE, NOTCH2, CNOT9, ZNF182, DENND1C, PM20D2, PKIB, TRAPPC14, ZNF385D, LRRC8B, CEP192, OTUD7B, ADPRM, E2F5, ZNF615, PEX39, BGN, MMAA, INHBA, XAB2, MMP14, ESAM, APOL3, PSAP, DIABLO, CCDC50, MORN3, KMT5C, VILL, ZNF234, USP18, ZNF354B, GPR146, TADA2B, TXNRD1, LAMA4, LPCAT1, DUOX2, ATP11B, ABCD4, ACADSB

Column: pcbi.1010761.s009.xlsx-Epi_GEMs-V3504
Genes (39): CEP126, KIAA0825, ZNF410, CCL4, CHMP7, SKI, CALHM6, RBM12B, EFNA5, PLAT, TRIM35, THBD, MDM4, MTHFSD, PIGB, SERF1A, KRT17, SLC9A8, CCL28, CNST, ZNF669, TNNI2, FANK1, THUMPD1, C2orf76, DCP1B, SECISBP2L, RRM2, TNNC1, ANKFY1, KIDINS220, FUT4, SUMO4, MATN3, WDR76, KLHDC4, IST1, FRYL, FBXL5

Column: pcbi.1010761.s009.xlsx-Epi_GEMs-V3505
Genes (44): FSD1, ADTRP, EAF2, ATE1, NLRP1, ERAP1, TEPSIN, PDK3, IFI30, SMIM1, NAP1L5, ZNF230, ZNF875, MYLK, SLC25A35, MGA, ADAP1, SLA2, ZBTB49, ZNF347, ANKRD42, ANXA1, SEMA7A, MIB1, TPCN1, RELCH, FOS, TESC, LAG3, CMTM2, ZNF557, CEMIP, PUS7L, KANSL3, RNF41, METTL16, SRGAP2B, RPRD1B, WDR27, SESN1, MAN2A2, SLC36A1, DDX19A, SYK

Column: pcbi.1010761.s009.xlsx-Epi_GEMs-V3506
Genes (46): COL13A1, ABHD15, C10orf95, VPS53, IFIT1, SYCE1L, BRD1, SOX18, CAV1, ARHGEF3, COG3, NOL4L, SIDT1, AREG, TEPSIN, PHKG2, WIPF3, PEAR1, AKT2, RFX2, FAM228B, CACNA2D4, IL1A, TMOD2, C2CD2L, LYSMD3, RPUSD2, GTF3C1, TMEM161B, KIF3A, IRAK2, DYRK1B, HCAR2, NGLY1, LMBR1L, XPO4, ALG12, PAGE2, ABCD4, RSAD2, CDK11A, HERC6, NINJ2, POGZ, MROH1, STXBP4

Column: pcbi.1010761.s009.xlsx-Epi_GEMs-V3507
Genes (41): CRYAB, STK39, ARHGEF6, FUOM, SLC33A1, USP10, POLH, CDKN2D, UBE4B, MAML2, RAI14, TOX2, MBD2, OSM, ZNF25, ZNF516, MEST, ARID3A, BCAM, SYNC, RAMP1, ECD, TMTC2, LRIF1, DYSF, SBSN, CAPN3, LSM14B, BCAS4, ZNF548, ZNF2, SCAF4, RAB2B, ELP2, SMIM5, PLEKHH2, EPHA1, SLC38A9, HUS1, GTF2IRD2B, IL13RA2

Column: pcbi.1010761.s009.xlsx-Epi_GEMs-V3508
Genes (45): ADGRL2, CEP57, PIGB, CACNB1, WDFY2, INPP4B, FSD1, PDGFRA, TENT4A, HINFP, CNPPD1, TMEM140, PRKACA, THADA, SF3A2, CD96, LYRM9, ATG2B, CACNA1A, UMAD1, MYO15B, PLAGL1, RARA, TRIM33, CEACAM4, CNKSR3, IREB2, NLRP3, TNFSF14, CITED2, LY6K, ERO1A, ELAPOR1, STMN3, SLC38A12, EP300, NUP160, MFSD11, STXBP3, ACTN1, KAT2B, CHN1, TTN, SLC45A3, HSPA1A

Column: pcbi.1010761.s009.xlsx-Epi_GEMs-V3509
Genes (44): HECTD4, PIAS3, ORC2, TCEANC, SPOP, UBR5, AGER, P2RY11, TBC1D9, MAFF, CES2, ARB2A, NQO1, TSLIG2, ZNF14, CLOCK, CHST2, TIE1, OVOL1, USP28, ZMYM3, TCAF2, NXF1, EFHC1, VPS45, CCDC170, DHRS1, ZNF792, DBT, ZNF143, MATN3, LRBA, FANCA, RCBTB1, KLK1, ASB8, COL13A1, ZNF282, CYP3A5, B4GALT1, EPB41L3, PIK3CD, FBXO44, PITPNM2

Column: pcbi.1010761.s009.xlsx-Epi_GEMs-V3510
Genes (40): RCBTB1, XPO6, TAF8, RPS29, FGD3, GALC, WDFY1, ZBTB10, PCOLCE, ZNF770, RNF19B, ITFG2, CIDEB, PPP1R3B, CD80, TCAF2, LPCAT4, TBC1D31, CBX7, SP3, MRE11, AP1M1, RAB27A, MRI1, ZNF600, S100Z, ZIK1, CPEB2, CWF19L1, EMB, GCLM, WIPF2, DHRS3, DUSP14, EML3, BCAT1, TTC21A, STXBP6, CA9, ZNF124

Column: pcbi.1010761.s009.xlsx-Epi_GEMs-V3511
Genes (41): RP2, SLC9A9, NFKBID, PHKA2, SLC16A3, FAM43A, ERN1, PHACTR1, DUSP4, STXBP6, KIZ, TBX1, ZNF786, VPS9D1, MIDEAS, CCNG2, ZBTB43, AKAP10, TMEM71, CXorf38, DDX39B, ARHGEF2, KIF2A, STARD4, UPF3B, ARRB1, NTHL1, ZNF688, CRLF3, ZNF329, ELF3, LDLR, TMEM191C, SPRR2F, CSAD, MLXIP, ZNF284, PNPLA6, PSPC1, ZNF790, RNF220

Column: pcbi.1010761.s009.xlsx-Epi_GEMs-V3512
Genes (43): TMF1, SAXO6, FBXL3, FCSK, CMIP, CD86, AP4S1, AMZ1, RAD51D, GFI1, ADA, GCLC, GCH1, PPP2R5E, UPF3B, SLC25A30, AP4B1, INTS8, ESYT2, DHRS9, TSPAN5, NPC2, TTC31, CRISPLD2, ZKSCAN8, B4GALT1, FHL3, STRBP, SOD3, GCNT4, XBP1, ZNF320, PIK3R3, KDM7A, SMPD1, WDR76, CCNK, NAPB, ATOSA, STARD4, RCOR3, CRADD, APPL1

Column: pcbi.1010761.s009.xlsx-Epi_GEMs-V3513
Genes (43): HDAC4, ATF5, RPS6KA4, NADSYN1, CCDC18, ETV7, DYRK1A, TCF4, DGKQ, FST, PTN, MIS18BP1, FCER1G, CTSZ, TBCCD1, CARS2, NT5C3A, CASD1, UXS1, CHI3L2, KRT13, ANGPT2, CLU, SFRP1, PI4KB, ACLY, ELL2, SNX14, TRIM8, H2AC20, SCX, APOBEC3H, RBM34, DIP2A, SYNJ1, RALGAPB, ADA2, SCPEP1, MARCKS, BPIFB1, OPN3, IL4I1, DRAM1

Column: pcbi.1010761.s009.xlsx-Epi_GEMs-V3514
Genes (43): TUBD1, CBX7, GJB2, MLKL, FOXJ3, NOL10, TARBP1, MROH1, ZDHHC17, UFL1, NPLOC4, APP, KLHL18, FCF1, MAP2K6, GUCY1A1, TXNDC16, ATG13, SARM1, CDH23, DNASE1L3, TTC21B, ZNF417, CDK11B, HIC2, NFIL3, RABEP2, RALGAPB, GK5, ACE, ZDHHC6, FLVCR1, RHOQ, SLFN11, TMEM181, OLFML3, CAMTA2, UGCG, VPS37B, TRIM13, RNFT1, OTUD7B, DAPP1

Column: pcbi.1010761.s009.xlsx-Epi_GEMs-V3515
Genes (46): TOP3A, TUBB6, PTAR1, IGIP, TMEM120A, ATG13, LGALS7, MYSM1, PYROXD1, TIMP3, BRWD3, ZNF101, CXXC5, DSTYK, CDK5RAP1, DAPK1, NFATC2, SLFN13, TMEM191C, MAP3K1, ZNF708, KCTD20, RMND5A, GNLY, ZNF589, ZBTB44, FOXO3, AMMECR1, TNFRSF18, SCG5, ZNF862, FCSK, YJEFN3, OAS2, SCAF8, ZFP30, PCID2, LAPTM4A, DCLRE1C, FAM110D, NXPE3, ALDH1A1, ATF5, DCAF1, RPS6KA3, MTMR12

Column: pcbi.1010761.s009.xlsx-Epi_GEMs-V3516
Genes (45): STXBP4, KCTD18, TRPS1, PIDD1, PHTF1, RAB11FIP2, SERPINB2, CTBS, TRIM41, TK2, SENP3, CLEC2D, ZNF468, ENO3, CNTNAP3B, DEPP1, SLC16A4, NAPEPLD, NEK8, ZBTB21, MTMR9, TNFAIP6, TRAF3, KBTBD3, VPS45, RETREG3, ACER3, EOMES, CAMTA2, F8A1, NOL4L, NFE2L3, NOL10, RRAGB, CDA, VTI1A, CAPN10, ZNF652, IGFBP3, VSIG4, ZNF780A, RAD9A, DNMT3A, RANGRF, DGCR2

Column: pcbi.1010761.s009.xlsx-Epi_GEMs-V3517
Genes (45): GPR68, TRABD2A, NTRK2, DAPP1, EXOC3, RASSF6, RPRD1A, SOCS2, UNKL, AREG, ZNF689, JHY, TMEM107, GNAO1, PIGM, MEF2A, TMEM182, KLHL2, NAP1L2, KCTD20, NFE2L3, BRF1, DOCK9, INPP5K, ZNF14, RIPK2, MED13, PILRA, PCLAF, SPTY2D1, H4C16, S100A6, GJA1, CYRIA, TPRN, VMO1, ZNF2, PDPK1, FOSB, NFATC2, FKBP11, PRKAR2A, ZNF43, TRAPPC14, NOSTRIN

Column: pcbi.1010761.s009.xlsx-Epi_GEMs-V3518
Genes (43): NBPF11, PYHIN1, ACOT7, RUNX3, UTF1, GTF2IRD2B, STARD4, PTCH2, SGPP1, RGPD5, NPEPPS, ACTG2, NFKBID, THBS2, BCL2L1, RIN3, STAG3, TSLIG3B, TTC16, TMPRSS11A, RELT, MGRN1, WDR54, RIC1, TESPA1, NAPB, PRR7, SLC7A6, TRIM66, HENMT1, CSTB, CREBZF, CLEC2D, DIP2A, ID3, CSTF2T, CBLB, RAB29, KLHL15, TRIB2, MYO1F, SVIL, NPL

Column: pcbi.1010761.s009.xlsx-Epi_GEMs-V3519
Genes (48): VWF, DOP1B, NCBP3, ZNF181, PRICKLE4, MFSD8, CREM, IFNG, FBXL3, GGA3, KIF1B, EXOC2, CLASRP, CCR6, S100PBP, GNG2, EPHA1, SAMD8, SPARCL1, NKAPD1, THAP12, PI4KA, CLDND2, FRMD8, DAB2, ITGA1, STAM, H2AC20, CCDC174, PIGM, C6orf47, TSHZ3, TDRD3, THADA, ARMCX4, GIGYF1, EAF2, FBXO11, RIN3, VIRMA, GPR137B, POLM, ZFP14, RXRA, SLN, MAP1LC3A, ZNF571, SOS1

Column: pcbi.1010761.s009.xlsx-Epi_GEMs-V3520
Genes (40): ERCC6, BCL2L1, ARL8A, TOP3A, GPR160, USP28, TM4SF1, NR4A3, PPP3CB, SH3BGRL2, METTL22, DBF4, TRAPPC9, STRN4, SETD4, KLK6, YOD1, LHFPL6, MIDEAS, ACACB, AVL9, PI3, SPMIP4, SCG5, ANKRD28, BTN2A1, ZNF287, ALDH3B1, MAN2C1, KRT6C, NKD2, ZNF430, CABIN1, SMPDL3A, MYOM2, OPN3, MED17, NUP107, CYB561D1, ZNF347

Column: pcbi.1010761.s009.xlsx-Epi_GEMs-V3521
Genes (42): PHC2, MTM1, ZSCAN26, U2AF1, APOL2, RNF19B, PSPC1, CD226, RELL2, ARAP2, MRPL1, CYB5D2, STARD4, GLIPR2, SYTL3, PLTP, PACS1, PDS5A, NBL1, SFXN5, ZNF329, FBXO44, TMUB2, BICD1, USF1, RANBP10, ITPK1, NEK9, GADD45G, SBSN, D2HGDH, CYSRT1, SAMTOR, HOPX, FCSK, GCSAM, CCNT2, FUT8, ARHGAP18, TRAT1, ZNF652, NCKAP5L

Column: pcbi.1010761.s009.xlsx-Epi_GEMs-V3522
Genes (44): ZNF26, IL1R1, YTHDF1, NUAK1, DENND1A, ETS2, DKK3, ANKRD13A, PLAT, KLHL8, PTCD3, CRTC1, AGAP9, FGD4, RORA, THADA, SESN2, NGDN, RPRD2, AKNA, ACSL6, CDK1, PTGDS, GRHL1, MEST, DENND1B, CCR10, UBOX5, KCTD21, DDIT4, OGFRL1, CAMKK2, HSDL1, EDRF1, TNFSF14, ARL14EP, ZNF839, NCBP3, CLMN, C11orf71, XYLT2, GPATCH1, PELI3, NUP160

Column: pcbi.1010761.s009.xlsx-Epi_GEMs-V3523
Genes (43): OTUD1, ZNF839, ABCB7, ZNF75A, SIRT1, MBD5, DCAF8, PRCD, SMAD3, RB1, TMEM135, LEF1, H2BC21, MBOAT1, ANPEP, RAB13, IER3, PRAM1, CERT1, RBM33, GPNMB, CCDC32, MGST1, ETS2, MZB1, CFD, EPHA4, METTL22, SECISBP2L, ZNF407, NBPF3, ZMAT1, ZNF687, SERPINB9, SERPINE1, TAPT1, TRIM5, AGAP9, KDM2A, LMCD1, CENPW, ADGRF1, PYROXD1

Column: pcbi.1010761.s009.xlsx-Epi_GEMs-V3524
Genes (45): IL10RA, INPP5F, C2CD2L, ZSWIM1, ZNF230, CDS2, SETDB1, CLN8, IDO1, TTC12, ZNF500, GSAP, ARL8B, SLC37A3, DIP2B, DPY19L3, PLK2, ZNF776, NAA40, IVNS1ABP, TTC21B, UGDH, KAT6A, SH2D3C, SMAD5, MED17, TBCD, RBM15, PCSK5, PNPT1, RAB33B, TBC1D5, FUT4, FAIM2, PTGDS, KMT5C, RABL2B, FCHO1, AMIGO2, ARK2C, TMUB2, PHACTR4, LIMK1, TNF, NXF1

Column: pcbi.1010761.s009.xlsx-Epi_GEMs-V3525
Genes (44): ZNF680, FHL1, HOXD8, PLA2G6, ATF2, RNF170, PHTF1, PUM2, ATP7A, ZNF395, IKBKE, TMEM135, H6PD, ADCY4, ZNF557, MRNIP, TMEM33, LPL, JADE2, RNF144B, C12orf60, RAD51B, STK24, ZNF445, BNIP3L, LYPLAL1, ZNF559, HEATR5B, GDPD5, ANK3, CYP1B1, DCP1A, ZNF688, SULT1A3, SPAST, LTA4H, WASHC4, SYK, KLHL26, SCRN2, NFATC1, LINS1, SEMA4A, SLX4

Column: pcbi.1010761.s009.xlsx-Epi_GEMs-V3526
Genes (43): RPTOR, ZNF227, ARID4A, NAPEPLD, FICD, CUL3, INSR, THUMPD1, RIC3, PRDM15, IL4R, TBC1D24, SPAG9, MTMR12, SGSM2, GTF2H2C, ARHGEF26, TIRAP, PLPP5, TOP2A, ETFBKMT, FLOT2, BACH2, UVRAG, IFITM10, LMCD1, FGF4, SLC2A3, KANSL3, TGFBR3, SMG7, PRRC2B, FAM13A, PPIP5K2, RFXAP, SNN, NUP43, RNF24, PDPN, USP35, RP2, FCGR2A, ZNF18

Column: pcbi.1010761.s009.xlsx-Epi_GEMs-V3527
Genes (38): BRF1, ZSCAN25, INPP5K, NCK2, C2CD4B, USP49, IL11RA, TGFB3, SEC24C, NOL12, ZDHHC7, PPIL2, WDR44, SP3, FAM111A, HERC1, LDLRAP1, DIRAS3, NACA2, ZNF91, P2RX7, NBPF14, AFTPH, MED17, ANKS3, HENMT1, ATF7IP2, ING5, CDK12, TMEM40, MROH8, E2F3, BOLA2B, GTF2H2C, SP140, PRMT7, CXCL3, TLK1

Column: pcbi.1010761.s009.xlsx-Epi_GEMs-V3528
Genes (42): SERPINE1, RAB30, GHRL, C3orf62, PTGER4, UBLCP1, TLR1, TBC1D25, USF3, CXCL2, RHOT1, IL11RA, TAF13, TPRG1, ZKSCAN1, IVL, ZBTB49, TGFB3, BATF3, TFRC, FOXO3, FCMR, SPMIP4, DOCK9, ERRFI1, TMEM131L, BICDL1, SNX18, BORCS6, TECPR1, DIO2, KDM2B, ATP7A, ANXA3, BRD1, FRAT1, C2orf76, TBC1D24, BASP1, DCP1A, KDM4C, PDE4D

Column: pcbi.1010761.s009.xlsx-Epi_GEMs-V3529
Genes (41): SGSM2, CDAN1, PKIB, JARID2, HOXD8, ZDHHC6, CUL5, BCL2A1, WAPL, TMEM80, GATD3, YBX3, AGAP2, ZNF445, CNOT8, RELT, RETREG1, LMO7, EFEMP1, COL17A1, C2orf69, ZNF703, TRAK2, GNLY, SLC18B1, SLC33A1, TCF4, MUC1, UBOX5, SLC2A4RG, CFAP20, USP20, ZNF121, ZNF611, THAP1, FAABTP, DGLUCY, SARM1, NCOA1, ANKRD49, LAMP5

Column: pcbi.1010761.s009.xlsx-Epi_GEMs-V3530
Genes (42): FBN2, SLC9B1, CLEC2D, HSPA6, CENPC, SLC26A2, SLC35E2B, ZNF354B, GTPBP1, NR2C1, A2ML1, DCAF15, PARP6, OLFML2B, HSP90AA1, MED14, PANK2, TSPAN4, BCL2, ADA, STS, S1PR1, CABP4, ABCD2, GAS7, GNG2, CNPPD1, LACTB, VPS11, TRIM21, PPP3R1, UBXN7, IGIP, ZNF184, GPC3, ZC3H18, JADE2, POFUT2, PALMD, CHD7, DTX3, FHOD1

Column: pcbi.1010761.s009.xlsx-Epi_GEMs-V3531
Genes (46): NIPBL, MPV17L, PXN, KLHL28, SORT1, NBPF10, EID2B, SSBP3, REC8, JAG2, THBD, TXNDC11, SHC1, PRPS1, ADGRE1, CA11, ZSCAN26, CEP78, CWF19L1, DTX3L, ITGA1, LGALS7B, CTSV, ARSA, TBC1D10B, TTC12, RBMXL1, TUT7, OMA1, THBS2, ZNF384, CDK1, ZNF236, AP4B1, ZNF830, NHSL2, THADA, TMEM135, BKGD, ZNF814, ST8SIA1, WDR26, FAM221A, PHLPP2, PARD6A, NKG7

Column: pcbi.1010761.s009.xlsx-Epi_GEMs-V3532
Genes (44): LAMC1, GNS, CNOT10, DOCK2, RIC3, PFN2, BLM, ASCL2, ZNF384, TIAM1, SOD3, NBPF12, TRUB1, PABIR3, XPC, ARL17A, WIPF2, PPP1R15B, MYO15B, PERP, FBXO46, GTF2H2, TMSB15B, FIZ1, RBM45, PRR12, TRIM21, KIR2DL3, ADAM15, SMCO4, BBIP1, COX18, KLHL3, CEMIP2, LATS1, POLL, CD74, LPAR6, ARMC2, PRRC2B, PROK2, PMAIP1, ZNF552, ACOX1

Column: pcbi.1010761.s009.xlsx-Epi_GEMs-V3533
Genes (41): THSD1, UGGT1, SPN, AGO4, LETMD1, PANK2, CCNT2, CCDC159, PTAR1, TNFRSF13C, VPS13A, GCNT1, KLF10, ABHD14A, UBQLN2, TMPRSS11E, VPS8, FBRSL1, FAM53B, TSPAN5, NEIL1, GAS7, NAA40, PRKAB2, WFDC2, PCNA, RDH10, UBE4B, SSBP3, SCAF8, SGSH, LGALS2, MCM9, CFAP410, CCDC184, SRPX, ZBTB14, ZCCHC2, COL15A1, IL13RA1, IGFBP2

Column: pcbi.1010761.s009.xlsx-Epi_GEMs-V3534
Genes (45): ALDH5A1, MYL9, ASAH1, SPATA2L, ZNRF2, MTG1, SCX, DUSP2, FGD4, ADAMTS1, MITF, TLE1, SLC35A1, MAU2, ZNF652, EIF5AL1, ZCCHC24, ZBED4, KMT2C, FURIN, BCAS4, GHRL, DISC1, EHMT2, ARHGEF7, COL9A3, KDM1B, SLN, VPS26B, ZNF550, LGALS7, USP25, USP53, LMBR1L, KAT7, DNAJC10, RAPGEF3, ITPKB, COXFA4L3, ZNF493, BTN3A1, COL15A1, CNEP1R1, STX12, TARS3

Column: pcbi.1010761.s009.xlsx-Epi_GEMs-V3535
Genes (44): RPS6KA5, PLAT, DUSP28, KRTDAP, GABPB2, PGAP1, STK38, INO80D, ZBTB40, NFKBIA, SLC31A2, CDKN1C, ZNF836, DOP1B, SNAPC4, SFRP4, PLB1, ZNF527, CCR10, ZNF525, RIC8B, ACSL1, PIK3CB, CUTC, SBK1, BPGM, PSPC1, CXCL9, SGSM2, GSTM3, DUSP10, ABRAXAS1, DENND3, SC5D, HERC4, REXO1, ZNF764, LRP2BP, SAA1, SAMD8, ZNF747, ARMC8, DHRS1, UCHL1

Column: pcbi.1010761.s009.xlsx-Epi_GEMs-V3536
Genes (39): TULP4, L3MBTL3, MLLT10, MAN2B1, YTHDF1, BTN2A1, RIPK2, TMEM267, CLSTN3, PRKRIP1, CTSD, ID1, WRN, CCDC91, ZNF830, MAP3K14, SHISA2, SIN3A, PWWP2A, ZNF100, RNF168, MTERF2, BAZ2B, GNS, KLF11, SH3BGRL2, TMOD1, LMOD3, IL13RA2, ARHGAP19, TMEM161B, ZNF419, CREB1, CASC3, PAN3, CIDEB, SGSM2, BACE2, COL7A1

Column: pcbi.1010761.s009.xlsx-Epi_GEMs-V3537
Genes (43): STARD4, ZNF678, EXOC8, CDA, ANKRD17, C10orf95, RASGEF1B, IRF2BP2, ASCC3, ZNF160, DCAKD, ERCC6, ARL17B, SLC27A3, SYNC, LTO1, ZNF468, PURA, CCAR2, METTL16, LATS1, ATP10D, FBXO34, UNC119, FIZ1, DPEP2, ZBTB22, TAS2R14, CNOT4, C5orf22, ARHGAP29, NSUN3, HERC1, FBXL5, OCLN, HARBI1, H2AC8, MAP2K6, MIEF1, CCDC32, PCBP3, PLA2G2A, CHM
